Gene lists read by software from the paper's tables and supplementary files (Rummagene). Names were converted to human gene symbols, whatever the organism studied; row order is not kept.

Genes (115): DDIT4L, SPRY4, ABCC9, KIAA1549L, RPA4, PHLDA1, VEPH1, ZNF296, HTR7, NLRP3, MMP1, G0S2, NTM, IL6R, BCORL1, SERPINB7, TNFRSF11B, OTOS, NFIC, SERPINE2, NAV3, H2AC19, MPP4, GRPR, CXCL5, STEAP1, FAM167A, AOX1, ID1, LRRC4, BLID, IVL, SMAGP, FAM9B, NPTX1, SPATA31H1, NRROS, TNFRSF21, AKR1B10, ANTXR2, KLF2, MARCHF4, ALX1, HMOX1, NT5E, POLR2A, GPAT3, SLIT3, PHACTR1, KMT2D, IL1RAPL1, SLCO4A1, IL13RA2, AUTS2, ROBO4, ZNF697, GABBR2, BIRC3, TTLL11, SIGLEC15, BCL2A1, NALCN, KRT15, ENG, CFAP299, INSYN2B, ANKRD1, CD44, WNK4, GNGT2, FGF5, PTPN23, CCND1, PPARGC1B, MMP9, FOSL1, HOPX, BCL9L, RAPH1, RGS18, SUSD4, ANGPTL4, COL13A1, ATN1, ARHGDIB, ABI3, SRRM2, IGFN1, MMP3, MAST4, TNIP3, RIPOR1, DGKG, TGM2, KCNQ5, COL17A1, THBS1, SOX7, ANGPT1, DYNC1I1, ID3, RGS22, FLRT2, MEF2C, PRLR, RAD21L1, KCNU1, ACOX2, ARHGAP22, LAMB3, LMO2, PRR12, PWP2, OSGIN1, B3GALT5
Column: EMBR-22-e50193-s003.xlsx-Dataset_EV2-Unnamed_15
Caption: 2 and adj. P‐value < 0.05, including those associated with EMT (Gröger set, Dataset **EV2**)  Dataset EV2  Click here for additional data file

Genes (61): SCD, SLC15A3, ITIH3, H3C3, LOXL4, SAMD11, ETV7, GDF6, TNNC1, EGR1, ADAMTS15, DMBT1, NTF4, IRF6, ITGB8, SFRP4, RARRES2, INPP5D, EFHD1, ANKRD34B, VASH1, RASGRP2, APOE, YPEL1, PTPN7, RASSF10, RASGRF1, NXPH3, AGAP2, COL8A2, TP53I11, GYG2, PPL, C1QL1, CGREF1, ICOSLG, NPPB, MISP, EPPK1, SLC29A2, L1CAM, CA9, RIPPLY3, ADGRA2, NECTIN4, LRRC32, PADI4, SLC38A3, SYT12, CARNS1, ITGB6, TMEM178A, GDF7, LCK, OLFML2A, CDKN1C, EBF4, ASS1, GLS2, PALM, FGF18
Column: EMBR-22-e50193-s003.xlsx-Dataset_EV2-Unnamed_17
Caption: 2 and adj. P‐value < 0.05, including those associated with EMT (Gröger set, Dataset **EV2**)  Dataset EV2  Click here for additional data file

Genes (23): DCLK1, DNER, TMEM156, SERPINB2, LRRC4C, TRIB2, HAS2, TMEM200A, HMGA2, RGS4, KRTAP4-9, LY96, EVI2A, DOCK4, SCG5, ZNF90, EYS, TIE1, KRTAP2-3, SLC28A3, KCNQ3, PTX3, INSC
Column: EMBR-22-e50193-s003.xlsx-Dataset_EV2-Unnamed_18
Caption: 2 and adj. P‐value < 0.05, including those associated with EMT (Gröger set, Dataset **EV2**)  Dataset EV2  Click here for additional data file

Genes (140): TMEM204, MMP16, CFH, KCNG1, KCNMB4, CCDC181, BDKRB1, PPP4R4, GYPC, SLC25A21, ECM2, ENOX1, DPYSL3, RAPSN, CMYA5, GP5, LCP1, ISG20, RGS11, NEFH, RTL8B, CDH10, TRPC3, CCL26, XDH, CCDC110, SYT16, MCC, PDK3, PMP22, IL1A, OR2W3, ACTL10, PCDHGB3, RBM20, ANPEP, DDTL, NFASC, ADGRG1, H2AC25, ARL4C, H2BC26, TRIM58, GABRR2, PPFIBP2, PLGLB1, PCDH10, NCOR2, BMERB1, CCDC3, SFRP1, FBXO39, SYNE4, DHRS2, TMEM117, AFF3, NTN1, CEND1, SAMD5, VCAN, TNFRSF14, LAMA1, NPY1R, GPR87, TBX3, APBA1, LONRF2, HYDIN, ELMOD1, TUBB4A, THBS2, STAC3, SH3BGRL2, ANK3, KIF5C, C1orf226, ANK2, MYT1, CFAP300, TRPA1, GABRE, FGF12, PID1, CCDC149, KLHL13, TEX15, CES3, CNTN1, MEIS1, GPX7, IGFN1, KRT19, CCDC68, RAB39A, FGFBP1, CEL, CCDC180, CNTNAP3B, SULT1A1, SORBS2, MAL2, SLC25A34, SACK1B, NAT2, LRRTM2, PLA2G4A, CAMK2N1, HSD17B6, PCSK4, ERICH2, GDNF, TSPOAP1, KLHL4, ZNF711, MCTP1, TBX19, RAB27B, TNC, LYPD1, TM6SF1, STC1, SPP1, TMCC3, COX6B2, CDO1, CCDC73, ABTB3, ZNF354C, ARHGEF4, GNG2, PLEKHG1, DEPTOR, EDNRA, LYPD6, FES, IL31RA, ST6GALNAC3, SLCO3A1, NMU, FGF13
Column: EMBR-22-e50193-s003.xlsx-Dataset_EV2-Unnamed_23
Caption: 2 and adj. P‐value < 0.05, including those associated with EMT (Gröger set, Dataset **EV2**)  Dataset EV2  Click here for additional data file

Genes (35): ZNF257, ZFP28, TSPAN12, TMEM238, ACAA2, MAOA, FGF17, MIXL1, ADGRF5, TNFRSF8, PCLO, ZNF93, ZNF737, RNF208, PROM1, SETBP1, UGT8, ZNF736, ANKEF1, ZNF790, IRAK3, ZNF486, ALK, CYP2R1, MNX1, DDO, ZNF345, TFCP2L1, TMPRSS15, SIPA1L2, TRMT9B, ADM, ITM2A, IGFBPL1, MSX1
Column: EMBR-22-e50193-s003.xlsx-Dataset_EV2-Unnamed_24
Caption: 2 and adj. P‐value < 0.05, including those associated with EMT (Gröger set, Dataset **EV2**)  Dataset EV2  Click here for additional data file

Genes (7): B3GNT7, MMP2, NPR3, NRXN3, MN1, CLDN2, SLC22A3
Column: EMBR-22-e50193-s003.xlsx-Dataset_EV2-Unnamed_26
Caption: 2 and adj. P‐value < 0.05, including those associated with EMT (Gröger set, Dataset **EV2**)  Dataset EV2  Click here for additional data file

Genes (75): PTX3, MYEOV, GPAT3, G0S2, ARHGAP18, VEPH1, ZNF697, LAMC2, DUSP6, TM4SF1, DNER, FGF5, SERPINB7, NAV3, HAS2, SPRY2, KCNQ3, EMP1, MPP4, ANGPTL4, CCND1, CPED1, KRTAP2-3, FGF1, EVI2A, SPP1, DOCK4, CORO2B, SMAGP, ANTXR2, INHBA, ARHGDIB, CD44, MMP1, BCL2A1, SHC3, SIGLEC15, DKK1, AOX1, ANKRD1, PLXNA2, TRIM55, MCTP1, NTNG1, SRGN, SERPINB2, HMOX1, INSC, COL13A1, KITLG, ID1, ITGA6, DCLK1, PHLDA1, DNMBP, ID3, NALCN, COL17A1, TIE1, INSYN2B, SLC28A3, NPTX1, ROBO4, NLRP3, HMGA2, EDNRA, SERPINE2, ARHGAP22, LAMB3, TGM2, SCG5, TMEM200A, B3GALT5, NT5E, RGS4
Column: EMBR-22-e50193-s003.xlsx-Dataset_EV2-Unnamed_29; EMBR-22-e50193-s003.xlsx-Dataset_EV2-Unnamed_48
Caption: 2 and adj. P‐value < 0.05, including those associated with EMT (Gröger set, Dataset **EV2**)  Dataset EV2  Click here for additional data file

Genes (131): ITGB8, KRT80, SREBF1, TUBA1A, SECTM1, C1QL1, ALDOC, GLIPR2, SDC2, HMGCS1, LDLR, INSIG1, CSDC2, YPEL1, EPSTI1, LRIG3, L1CAM, TP53I11, CLIC3, TAGLN, TGFB2, PPM1H, PRRX2, CDKN2B, MTUS1, MGARP, SQLE, GDF6, PALM, DHCR7, JUND, STARD4, EFHD1, FADS2, SPIRE2, H3C3, SCD, DDIT4, VASH2, METRNL, PIK3IP1, IGFBP7, SYT12, IGFBPL1, TUBB2B, BHLHE40, IRF6, MEST, ACSL3, AFAP1L2, GAL3ST1, PDK1, TNFSF9, CRABP2, SREBF2, PNPLA3, ADAMTS5, CDKN1C, P4HA1, ASS1, TM7SF2, LOXL1, TACSTD2, CXCL16, RAB11FIP1, CNN1, TNFRSF19, HSPA2, TP53INP1, PRICKLE1, HES4, COL8A2, RIMS3, MMP24, DENND2A, MSMO1, SAMD11, CPE, CCNG2, TP73, DYSF, VSIR, TENM2, SLC40A1, ITGB6, HES1, SLC2A12, SPNS2, CXXC5, LMCD1, CXADR, TLCD2, FADS1, GXYLT2, LOXL4, DSC2, PDGFB, TNNC1, PAPLN, CLMN, OLFML2A, NPPB, IDI1, BICDL1, MATN2, P3H2, ADGRA2, VASN, EGR1, PPL, SHISA9, ADAMTS15, MEGF6, TTC9, MAP3K7CL, MYLIP, UBA7, PXYLP1, ITGA11, SIPA1L2, F2RL1, RARRES2, PSG5, PPFIA4, LRRN4CL, PDGFRB, YPEL3, TMEM160, TNFRSF9, ANO2, SMIM14
Column: EMBR-22-e50193-s003.xlsx-Dataset_EV2-Unnamed_30; EMBR-22-e50193-s003.xlsx-Dataset_EV2-Unnamed_49
Caption: 2 and adj. P‐value < 0.05, including those associated with EMT (Gröger set, Dataset **EV2**)  Dataset EV2  Click here for additional data file

Genes (1226): ZNF471, TICAM2, KANK2, SEZ6L2, TBC1D30, SOX9, MRGBP, ODAD3, DDB2, GFRA3, CERCAM, ZNF730, RDH10, OTULIN, ZCCHC24, KLF17, FBXO9, VCAM1, ABLIM2, PAQR8, ICOSLG, PPFIA4, KLC4, MPV17L2, SERPINB6, PRDX2, NAV2, IL18, SH3PXD2A, DEPP1, SVEP1, NEURL2, ZNF354A, NLRP10, LUM, FAM43A, RET, SPSB2, FAXDC2, PRRC2A, NOXA1, SLC16A14, CPT1C, SLC22A17, C1R, ZNF564, TP53INP1, RTL8C, SRRM3, DGAT2, AGMAT, OTULINL, TIMM23B, ZNF358, PELI3, ARHGAP44, ZIK1, TPRN, NATD1, STAC2, KSR2, EFCAB8, ZHX3, TEKTIP1, DNPH1, CES2, GPC1, CACNA1C, DNAH5, ZNF732, FAM120C, PRX, GHDC, DEPDC7, CRAT, HSD11B1L, FSTL1, DLX4, TGM1, GDF11, PDXP, TP73, RTF2, C6orf47, SMPD1, HOXA11, PRLR, LGR4, SAMD11, HOXA13, SKIDA1, SLC30A3, GSTT2, SMIM14, ST6GALNAC6, TIGD7, TSNAXIP1, LAMA1, ZNF682, MTSS2, CFI, SNX21, NRTN, TOX2, HHIP, REEP1, MAP2K2, MRPL2, ATP7B, ZNF354C, MEGF6, PKIG, PGK1, RNF167, MEST, NECTIN4, PIGZ, ZNF287, PHYH, COL9A2, FBXO43, PINK1, CDC25C, ZNF415, DNAJB2, MEA1, SYCE2, HLA-C, RCN3, ZNF486, MESP1, TXNIP, SSBP2, FOXD2, CBX7, PRRT1, NRGN, ZDHHC14, RSPH3, NOTCH3, CPA4, ZNF502, MSLN, PCDHB13, ZNF117, CCL26, SEC61A2, FAM3A, KCNJ12, SLC39A3, EPOR, EVA1C, PACSIN3, RNF150, C5orf46, DKK1, NDUFS6, TBCC, NT5M, RIPOR2, BEX1, KCTD20, CLDN6, SAMD1, SCN1B, STXBP6, GPR153, ANKRD9, OCEL1, GP6, DRD4, RTN4RL2, PDK3, HOXC8, SLIT3, ADAMTSL4, MCM3, FAM81A, OASL, JPH2, PAX6, C2orf72, KIF26B, OLR1, MIEF2, RAB43, EMILIN1, KCNN4, PMP22, PIM1, ZNF302, MIMS2, HOMER3, CLIC3, TNRC18, PXMP4, LSP1, STOX1, CFAP410, ERCC6, VEGFA, SEPTIN4, ANO8, UQCR11, TRMT9B, GATD3, BMP4, LRRC75A, F8, SLIT2, AKR1B10, GYG2, HELZ2, FBXL7, ZNF85, NMNAT2, AGPAT1, ZNF257, SHBG, TP53INP2, LY6K, FBLN1, TESMIN, FBXW5, TMEM8B, PANX2, RASD2, PPIL1, LDLRAD4, CCDC157, SHANK3, PPM1L, CENPQ, ARHGEF19, GPT2, TMPRSS5, NINJ1, RASSF4, WFS1, PFKL, INPP5D, KCTD12, PCOLCE, KIAA1586, RSAD2, GRIN2A, BST1, LHX6, GOLPH3, POPDC1, MOSPD1, MAP1LC3A, RGS9, DOC2A, TET1, ZNF318, ZNF737, CPT1A, RNASEH2A, MARCKS, RNF122, FAM161B, ZNF667, PPP2R5D, ELAVL2, S1PR2, ZFPM1, HLA-E, TMEM79, PEX6, GPR146, SNAP25, DLK2, ACTG2, ADAMTS10, NFE2, ELOVL5, ZNF93, NTN1, GRM2, PROB1, ACTA2, KRT34, THBS4, TENT4A, ATOH8, ZNF44, MAPK7, CYP1B1, WHR1, DPYSL4, ALKBH7, ADGRL1, CCDC127, H2AX, SLC27A1, SEPTIN5, DAAM2, H1-10, ZNF709, ARHGEF18, ZNF347, ATF3, SPEF2, ISL2, CYS1, PROM2, PTCH1, STOX2, CPZ, CAMK2B, H2AC6, PIP5KL1, MBOAT1, ZNF414, SEMA3D, MNX1, CEBPB, WNT9A, COL1A2, PDLIM1, ZMYND15, ABHD17A, LIMS2, NICOL1, ALX4, CPT1B, MXD3, CCN5, PCBP3, ARL4D, SH3BGR, NFIX, PRRX2, INHA, ANK1, DHRS2, KRABD2, PSCA, DHRS3, TMEM63B, CTXN1, ZNF578, PTPRU, DGCR6, F2R, EXOC3, GABARAPL1, ALDH5A1, TIGD3, POLH, C16orf86, PER3, ZNF837, ZNF699, LIAT1, ADGRF5, PDZK1, HOXB13, NUTM2D, MN1, RHBDD2, ABCD1, USE1, PNPLA7, SS18L1, RGL3, MDGA1, SOX13, GDNF, CDHR3, H4C12, SARDH, TRIM3, LAGE3, STAT2, GET4, TLE2, CCDC3, A1BG, HOGA1, SMOC1, SWI5, PIDD1, MED10, PIGT, HPCAL1, SIPA1L2, C2, JDP2, DNAJC4, ZNF558, ADAMTSL5, IDH2, TWIST1, ZNF665, TSPOAP1, MEX3D, SATB1, ZNF253, MYO15B, PDZD4, NDRG1, CCL5, LMBRD2, EVI5L, YPEL4, ZNF626, MTCH1, ABHD8, B4GALNT4, PSD, SMAD6, DUSP2, CYP27C1, PLPP7, HTRA1, HLX, GDF15, WNT5B, ZNF66, NUPR1, HMGB3, TMEM151A, DUSP9, RTN4RL1, DROSHA, TBX3, MEIS3, ZNF10, CNN1, PADI3, ARFRP1, ITGA2B, CMTR1, DLX2, GALM, FRS3, MYO7B, RTL8B, TMOD1, SPATC1L, CHRM4, OSR1, FRMPD4, IGFBP5, NECAB3, TRAM2, EMILIN3, SCNN1D, MYBL2, CHPF, ZNF184, FAM50A, PREX1, TFEB, SAC3D1, MEIS1, MAPK14, RAB23, LPAR1, FBLN2, TGFB2, CACFD1, NKX3-2, ADAP1, CENPV, ABCC10, EEIG1, IFITM1, ZNF568, PSPN, SDHA, FAM50B, MBLAC1, SRGAP3, LMF1, IL7R, ZNF844, WNT10B, PCDHB2, ADORA2B, KCTD15, LGR5, FBXL15, OLFM2, KIF5C, GPX4, PALM, CRYAB, REEP2, GPRC5B, KLLN, PPM1H, ZNF382, LYNX1, TEX19, SOWAHD, ADSS1, PIM2, ZSCAN18, EBF4, SNCB, CPLANE1, SCG2, JAM2, ACAA2, POLM, MYO1F, NNAT, DNAJC6, PIGP, MPLKIP, USP11, PGF, TYSND1, RAET1G, MYL9, PRPSAP2, MAPK8IP2, LDOC1, MAP3K15, ISM2, ZNF736, ZNF485, STKLD1, PAIP2B, SPIRE2, EPHX1, PBX2, KRT32, DNAH3, HSPB1, FNDC10, PIMREG, ZNF426, PGPEP1, ELSPBP1, AAMDC, NOL3, NPR3, GABRE, H4C11, DNER, NTN4, TRIB2, MRPS18A, GREM1, LAMA4, ADAMTS5, PNCK, PLPP3, ZNF501, CDK5, SLC67A1, ZFAND3, POPDC3, SSR1, SYNM, ACYP2, BMPER, AVPI1, MAGI2, ENDOG, CBLN3, PCDHGA7, ZNF418, MSX1, HTATIP2, PODXL2, GALNT18, P3H4, EGLN3, COL6A1, E2F1, YIPF3, BNIP3, GLMP, MSANTD1, CHD5, ANAPC2, IQCN, INSR, FZD7, BFSP1, LSM14B, AK8, GLP2R, TNFSF9, SMPD3, DNTTIP1, MADCAM1, SLC16A4, CFAP96, ZNF790, CD99L2, ZNF816, NDUFS7, RIMBP3, TFAP2A, CCHCR1, FBXL16, ADGRG2, CALML6, ZGPAT, BAIAP3, NEK7, FKBPL, TRIR, ZNF433, UCK1, FZD2, ABCA7, TLCD3B, ZNF554, SEPTIN3, ADRA2C, CFAP263, ESPNL, CLPTM1L, ZNF681, AK1, BCL6, WFDC3, UBR2, PITPNC1, CA9, LRRC1, L3MBTL1, CNPY3, PLPPR2, PLEKHG4B, ARSA, NRXN3, MITF, TMEM38A, SPACA9, SPNS1, HLA-B, KCNIP3, ZNF829, ENO2, LYPD6, CAPSL, TTC9, TJAP1, ATP8B3, ASPNAT, HCN4, ZNF233, ANOS1, ZNF20, ZNF439, TMOD2, SNTA1, CYB5D2, PPP1R3C, EFCAB6, ZNF442, NUP155, CSNK2B, TOM1L2, FAT3, USP49, TLCD2, C22orf23, SCAND1, SLC25A42, TRIM9, SPSB3, NPTXR, OGDHL, HCN2, ROS1, GNG7, TCFL5, IGF2, FRAT1, TBX20, IGFBP7, RBL1, MXRA5, CD14, CKB, RNF130, CMBL, DYNC2I2, LMOD1, COL13A1, HPCAL4, EPHA4, CDKN2D, MMP15, FZD9, APOLD1, CSPG5, ZBTB46, MAP7D2, ALPP, CUL7, CILK1, ABCA5, MNS1, GPR137, ADAMTS15, SFMBT2, TCEAL3, GOLGA8A, NEURL1B, RASD1, G6PD, ABCA2, KIT, LMO7, H3C11, TMEM187, KRT17, GRAMD2A, ITGB8, HOXC11, EEF1A2, SNX25, GDF5, PNPLA6, ATP1B2, PTPRQ, ZNF98, ADM, GYG1, SYPL2, ZNF429, SLC29A4, PRR16, RAB32, PGM2L1, PRKRIP1, ZNF555, COQ4, DAP, CDH3, SRGN, EFNA3, ADAMTS7, ID4, LRRC3, KCNMB3, PITX1, VPS9D1, ZNF677, ERBB3, GPX3, PJVK, CRACR2B, SLC25A35, TCP11L2, MESP2, DUSP22, PCDHB8, ZNF622, PYGL, HMG20B, DNAJC21, VASH1, AUTS2, PRDM11, NREP, SPC24, PHF1, TMPRSS15, FCHO1, H4C15, PGLS, PCSK1N, MBD3, MYOCD, FAM53A, C10orf62, C19orf38, ERFE, SULT2B1, PPP1R3F, DDAH2, SIM1, ARHGEF6, FIBCD1, SLC2A10, IGFBPL1, LHX9, PMM1, SYP, CDKN1A, HSF2BP, PIP5K1C, RADIL, EPS8, AP5Z1, ANKRD30B, GLO1, SEPTIN6, MYOZ1, ZFP28, KAT2B, C1QL4, PRR7, EPHB3, WNK3, FAM171A2, PCDHB16, NUDT8, CNTROB, ZFP2, OSCP1, CCDC152, FHL1, SHOX2, FOXC1, SETBP1, EEFSEC, CRTC1, CCND3, CDC5L, SLCO4A1, ZNF90, PID1, ZNF525, DLX3, FST, RASGRP3, KRT81, DNAJC30, ANKRD37, PPT2, SAMD5, TIGD6, CABLES2, LYPD1, DUSP4, FUZ, CASKIN1, DAPK2, ZNF345, THEM6, KCNE4, TRAPPC5, THBS2, TUSC1, WAS, SFRP1, DUSP10, LMNTD2, LLGL1, TLL1, MAPK8IP1, LRP11, MRPL41, TMT1A, ZNF747, LRRC7, GTPBP2, CDA, RAB6B, SKP2, ABI3BP, EFR3B, CERS1, MAST1, CDKN2B, KIF17, SNX15, MKX, DSEL, ZNF610, YPEL1, PODNL1, TMEM59L, CIART, UPP1, CCDC144A, SAYSD1, MAK, GPC2, SLC35B2, GTF2H4, ZNF232, TBC1D4, ZFP90, RGPD1, BLCAP, NLGN2, RRP36, ZNF396, FBXO2, TBC1D8, ADA, CALHM2, KIF20A, TBXA2R, ZNF239, JADE2, PDCD6, PCDHB14, SLC43A2, SH2B2, P2RX6, ZNF320, PPP2R2B, STC2, LRRC56, BRSK2, PRICKLE4, MPP7, EPHB4, PCSK4, ZNF879, VPS37D, ZNF563, ATP9A, ZNF813, TMEM217, ALKBH5, OSER1, C7orf57, ZNF451, ZNF491, MRPL36, CCDC167, RILP, CNTNAP3B, ZNF69, ZNF506, MOCS1, MCOLN1, CBR1, ZNF229, KCNH3, HTRA3, VAX2, ZNF846, PIEZO2, DBNDD2, ABCA3, INHBB, TSSK6, GPR78, ABCB6, APCDD1L, MAGEE1, FOXP4, TMEM40, ZNF492, NOX5, CCDC190, IER5L, KAZALD1, MTG2, CEP72, STARD10, CACNG4, RAD1, DYRK1B, CXCL16, OR2W3, HHIPL2, DIO2, ZNF91, SLC2A4RG, BRME1, SLC25A45, GPRC5A, ARHGAP4, CCDC40, NPAS3, GLE1, WDR70, SLC27A3, STK38, TXK, SLC27A2, COL3A1, HOXC10, SERPINE2, EPHA5, SOCS3, CYSRT1, VMAC, CTSA, ZNF570, PLXNB3, FITM2, WHRN, MAMDC4, TEX22, SEPTIN1, SPAG4, SLC16A10, MOV10L1, ADI1, PHYHIP, SCARA3, PBX4, MYLK4, SETD6, PITPNM3, COL5A2, RBM24, PTPRC, KLHL24, CHRD, GLCCI1, CMKLR2, C4A, NLRP2, SLC44A2, IRX3, ZNF391, ESYT3, TLX2, EPB41L5, MAN1C1, SNAI2, ADAMTS2, LDB3, PALM3, CD36, CAGE1, PTP4A3, SRD5A1, ZNF470, DHTKD1, CLEC3B, GATA2, AHRR, TAF8, C1QL1, CPAMD8, FDXR, IQGAP2, JUND, TEX2, ZNF606, CXCL12, ZNF653, HES6, PAOX, PPM1N, PPDPF, SGTA, H1-6, EGFL8, PCDHGB2, ZDHHC4, ZNF625, RIMS4, TRIM58, S100A4, MTMR12, TMEM121, ZNF594, ODAD2, ENHO, FAM78A, RTL8A, PTPRS, MOSPD3, SBK1, SDK1, UBE2C, ZNF600, LAMC3, RASA4, ACOT8, CYTH3, CACNA2D2, SLC22A23, NANOS1, HOXC13, GMPR, PCDHB15, RPS6KA2, TEF, BAMBI, CUL9, ZNF443, DCBLD1, RNF8, BAG6, PEX39, RGS7, CLU, HAP1, GNMT, DNAJC28, BICRAL, CAPS, PDE4B, CCDC85A, CDH10, KLHDC3, MC1R, MYLIP, CBR3, OXTR, TXNDC5, TRIM29, C1S, SNRNP48, LIFR, FAM174C, MIB2, PCDHGA11, AARS2, DIRAS1, CLDN11, SNED1, PPP2R5B, ING4, APBB3, NPEPL1, CHST12, SLC2A12, OSR2, BRPF3, NALF1, LIPT2, TNXB, ACSS2, TMEM132D, DBP, ACBD7, NEU1, EFNA2, DYNLRB1, ZNF878, OLFML2B, ATAT1, PARD6G, HRCT1, SBSPON, SHISAL1, PRDM1, GNAO1, SIRT4, ID3, FOXO4, MAGEH1, REEP6, NR2F1, ZNF177, RTEL1, ARHGEF4, PRAF2, C3orf70, LTB4R, AKR7A3, JUP, MAOA, MUC1, OTX1, C6orf89, GFPT2, ELL2, FOS, BBLN, PCLO, OBSL1, GNA11, RAB3IL1, MYPN, SCNN1A, PTCHD4, ZNF514, YJEFN3, SHMT1, LYST, AJM1, TBX2, SYTL5, L1CAM, RNF5, ZNF135, KLHL30, RGPD2, EFHD1, FGFR3, PBLD, MED9, LYPD6B, NFKBIL1, CDH1, ELOVL2, CEBPD, YPEL3, TCEA2, SPATA25, CPA3, RPL7L1, RHBDL1, ADAMTS13, APOO, RUNX3, C4B, FILIP1, PORCN, ZNF32, KCTD16, MRPS10, VASN, SPESP1, SERPINB1, RAI2, FAM110A, LIME1, C5orf22, C16orf95, CDIP1, DRAXIN, COL12A1, NOTUM, ZNF528, HSD17B6, KLHL35, FLT1, HOXC5, HES2, PARP16, MYCL
Column: EMBR-22-e50193-s003.xlsx-Dataset_EV2-Unnamed_33
Caption: 2 and adj. P‐value < 0.05, including those associated with EMT (Gröger set, Dataset **EV2**)  Dataset EV2  Click here for additional data file

Genes (1388): ARHGAP8, KRT79, GOLGA4, ST6GAL1, MYC, MCTP2, NARS1, JADE1, TAOK1, PCOLCE2, CPED1, PATJ, ANXA3, EVC2, CASD1, PCSK9, RNF32, ZNF572, ARHGAP40, ERICH5, ZNF214, ATP8B1, CDH4, ARAP2, SLC6A13, GDAP1, KIRREL3, HOXB3, CHORDC1, TNFRSF25, UNC13D, ZNG1F, TERT, H3C6, CCND1, BMP2K, CFH, HOXA6, C1orf21, SLC25A34, SSC5D, FAR2, TRAM1L1, EMP1, LRRC46, SPRED1, PITX2, NLRP3, KIAA0408, MACROD2, BCL11A, MTUS1, SLN, RBM47, SH2B3, KCTD19, CDS1, ATL1, CRYZ, SDR42E1, LIF, FRY, ACTRT3, ADAM32, MIOX, CAMK2N1, JHY, CDKL1, GGACT, SPP1, LTBP4, DPP4, RHBDL2, ETV4, GLIPR1, SYCE1L, MYEOV, EFNA5, RGS2, PTGIR, TCEAL8, CATSPER1, SERPINB8, LMBR1, DUSP23, WDR35, CEP135, PTER, CDYL2, GSDME, SAMD10, PRUNE2, BACE2, MEIOC, TLDC2, SLC35D4, PCDHGA12, SH3BGRL2, EGFR, CXCL1, WDR91, ZNF296, MX2, MUC12, ATP11C, PLCL2, ZNF619, SMPDL3A, UCHL1, P2RY2, USP9Y, ARHGEF3, SUSD4, DNAJC10, GRIK5, ZNF280B, PINX1, EPCAM, LPAR6, MALT1, LSR, TRIB3, CTAGE8, MAP3K21, PGAP4, CYRIA, FASTKD2, PIK3IP1, SAMD14, MDFI, SHROOM3, TRANK1, B3GALNT1, LRRCC1, ANKRD18B, BBS5, UGT2B7, DCDC2, CBLN2, GALNT14, ANKLE1, ROR1, SAA1, ELF3, SACK1H, QNG1, ARHGEF1, GPRASP3, ITGA1, SLFN13, B3GNT5, TDRD7, EXOSC5, SPTBN2, HOXD4, ERAP2, PAX8, CFAP69, ZNF860, E2F5, SSH2, NFKBIZ, CD40, NAT14, PARVG, CHST2, CHD7, ZNF587B, RAD50, USPL1, GRB7, USP44, SLC18B1, TNS1, KRABD1, DGLUCY, ADAMTS9, CFLAR, CEACAM19, GRIN2D, N4BP2L2, ME2, PDGFC, CABYR, RASEF, MLH3, SECTM1, EOGT, KHDRBS3, SLCO2B1, PDE6B, WWTR1, CADM1, MAP9, RASIP1, SEMA4G, SLC39A4, SLC7A2, RAB38, DHRS12, PAK3, DNAAF4, ARL4C, RNLS, P2RX5, GPR68, HOMER2, PYCARD, PRMT1, GCNT3, AADAT, ADM2, MT1X, PPL, TMEM168, THRB, ADAMTS3, SGIP1, TSPAN5, TRIM6, ARHGAP45, P3H2, F2RL2, CEND1, PKIB, ARHGDIB, SPINT1, NHSL2, ENPP4, VAMP8, IL32, CLDN1, OSCAR, PTGS1, IKBKE, MAP1B, RGS10, SPINT2, SRPX, CHRFAM7A, NLGN4Y, EPDR1, LOXL4, CXCL2, FAM241A, SLC16A7, TMEM150C, STAT6, HCAR1, DPH6, CARD6, TMEM192, NEDD4L, NCF2, GLYATL2, CCIN, GPR63, CAMKK1, KCTD14, CHCHD10, LRRC17, HOOK1, RECK, CLDN2, RPRD1A, KICS2, NFE2L3, EPS15, BEX2, PLAU, LRRFIP1, TEX15, ZNF155, BAZ2B, SLC20A2, TPBG, KCTD4, KLHL29, FANK1, WSCD1, EDNRA, CYP2S1, GALNT10, GIPC3, CYP4V2, PRICKLE2, TAGLN3, ARHGAP9, ZSCAN12, TMEM25, ADAM19, RETREG1, HIGD1A, PUM3, HCLS1, TAFA2, C12orf56, PKP2, ANK3, PKIA, LCP1, UTP25, RAMP2, FAM149A, PODXL, SLC41A2, DICER1, GCNT1, CACNA2D1, PTPN7, VPS36, KIF21B, FOSL1, MAP7, PXDNL, CA12, CCDC169, NUAK2, PLAAT3, NTNG1, SLC46A1, GBGT1, DSC3, EBLN2, WDR17, KBTBD3, APBB2, ZCCHC2, SEC14L6, NES, CEP126, WDR7, DSG2, PDZK1IP1, ECSCR, CDCP1, ABCC3, CLMB, ARHGEF5, GBP3, DENND2D, RPL22L1, GALC, FNDC3A, NOX4, SLC2A9, HACD4, ST6GALNAC3, CD109, DDX18, SIPA1L3, SPTB, MGST2, FUT1, ALKBH8, RAB42, TMC6, KRT19, IGFBP2, C5orf63, PCNX2, PUDP, CGB5, SPCS3, SCN5A, RCHY1, FHOD3, FLI1, SVIP, FLG, MFAP2, MAPK10, CCDC122, UBE2E1, TSPAN2, VWA5A, TMEM147, STX3, CHRNA7, PPAT, PSD4, ITGAV, LRRC8C, ABTB2, TNK1, EML5, DSC2, GPRASP2, ARL10, FOXN2, PNMA2, KLHDC8A, CSDC2, SLC40A1, C19orf33, TOM1L1, LPAR2, TTLL7, ADAMTSL3, ALDH1B1, LRCH2, RCBTB1, HOXD8, IFITM2, EPB41L3, CLSTN2, NHS, GSG1, SLC39A10, SLC17A9, PARP4, RFC3, PALM2AKAP2, SLC6A15, CSRNP3, TPK1, IL6R, OAS3, CCDC181, SPATA20, DGKH, WDFY2, AFAP1L2, PANX1, ZNF334, KCNT2, METAP1D, GPR45, DNAJA4, ZMYM2, DMAC2, GPR173, ZNF480, DYNC2H1, VILL, GUCY1B1, STK26, BDKRB2, ALS2CL, DOCK4, MLLT3, RHOF, TCEAL7, TRNP1, HOXD1, GRB14, ZFHX4, GIT1, PEAR1, CRB3, PRTFDC1, ALDOC, STAMBPL1, PTPRH, SFN, PHYHD1, TLR3, CDH2, GLIPR2, CDKL2, SHC3, TOP2B, LIPE, RPSA2, SLC7A11, N4BP2, PROS1, VEPH1, TRPC4, PLEKHA6, RIMS2, SLC22A15, KLHL4, DPP7, IL23A, SIRPA, GBP2, FUOM, TTC39A, HNF1B, UBXN2B, NGLY1, RFT1, PNP, TMEM47, CHMP4C, MECOM, ZNF215, HAVCR1, NFKB1, SLAMF7, CRIP1, MYO5C, PPCS, IGF2BP3, GAL3ST1, FRMD5, APOE, ABCA1, F2RL1, MARS1, XPR1, NFASC, MFAP3L, TNFRSF10A, PTPRR, BCAT1, NIFK, BRCA2, NTM, FOXE1, PAPPA, CCDC149, LPAR5, SLC10A7, ADCY5, NBEA, SQOR, WDR3, PON2, N4BP3, ZBTB20, MGST1, SLC39A6, CAPS2, ESRP2, SYT14, ZNF507, C14orf132, LPP, DNAH6, C1orf115, MLLT11, GNG11, ANO5, LRRC61, FBLN5, CYP24A1, TLR2, KHK, BCL2, DNAH14, SERPINB7, SPRED2, SERPING1, ACOT4, UTP20, JAM3, ARNT2, SPNS2, ELF1, PBRM1, MOB3B, PDPN, SOX7, RAC3, ALX1, MYEF2, KLHL3, ZNF114, PMEPA1, ABI3, DMTN, EFNB2, HLA-DPA1, FERMT1, IRAK1BP1, FKBP11, TGFA, TMEM144, CTAGE9, KCNS1, VWA1, SMAD7, PALLD, IFI16, RPGR, THY1, SLC39A8, SCFD2, ALPK3, TFPI2, RDM1, CPNE7, CCDC180, PTPRD, PRKCD, CYFIP2, TSHZ3, CCDC112, STEAP1, STK33, BEX4, HPSE, GCA, KRT222, SLC22A3, IFNLR1, COL27A1, MOK, NIPAL4, METTL8, KCNIP1, ROCK1, ABAT, DGKI, LRRIQ1, OAS2, EPHX4, RARRES2, ESD, KDSR, ATIC, GPRASP1, BDH2, PTPN13, PRDM5, RINL, STARD8, AFP, TMX3, GLUL, NUFIP1, BTBD8, ME1, EMC10, RNF138, PFKFB2, TMEM200B, PAX2, SHQ1, PHLDA1, DIXDC1, SYT15, GAS6, STYK1, SH3D19, CEMIP, DMC1, H3C3, MAPK13, RRAD, PPP1R9A, GALNT6, PLEKHH1, RPL21, PLEK2, PLCG2, TNFRSF21, MT1M, NYNRIN, NOG, SUSD1, SLC28A3, TNFAIP3, SRSF12, OSBPL1A, HDDC2, NEGR1, SLC38A5, ZNF565, PHACTR1, CDK6, HELB, AKR1E2, CACNG8, NUP58, ZNF462, LCK, ACTR3C, ADGRL4, SP100, PRSS3, XAF1, CD9, IMMP2L, TSPAN18, PVR, ARMCX1, KITLG, EVPL, ZC4H2, ELP2, ZBED2, ARHGAP29, DHX58, HKDC1, COL8A2, MARS2, CHST11, IGFL3, ARSD, CAMK1D, CCNYL1, ADCY7, CLIC6, LCTL, JMJD8, PLA2R1, GCNT2, CEP15, GBP1, FAM25C, FOXP1, ARMCX5, TLR6, EDA2R, VRK2, ERLN, LTBP2, CORO2A, TRABD2A, FBXO39, H2BC3, MYO1D, HS3ST3A1, SLC44A3, CEP290, CDHR1, KBTBD8, SLC16A2, ITGA6, BDKRB1, GPCPD1, CAMK4, APBA1, LRCH1, RAB8B, CLTCL1, MAPKAPK3, TMEM216, SLC16A1, SLC19A2, VEZT, ANO9, NDRG4, SLC35G2, FRMPD3, ITGB6, TMEM182, EXTL2, PRKCQ, EPG5, GLS, ILDR2, OSBPL10, PELI1, CPS1, ALPK2, LAMC2, MTMR6, CREB5, CLMN, CASP4, TMEM64, THSD1, ADAM33, MAPRE2, FRMD4B, TMEM98, GALNT12, APPL1, FBXO27, ANK2, SYTL3, CEBPZ, NSUN7, SLC7A1, BID, DLG3, VCAN, NUFIP2, MOCOS, ZDHHC20, SEMA3A, UGT8, HOXB4, HLA-DMB, VWA8, FAM221A, MPP4, PRRG1, TRMT13, TAF4B, SLC4A7, SLC1A5, ATP8A2, RPSA, SAMD9L, TLCD4, FBXO17, FBXO36, CNTN1, KIF16B, NUP210, TRIM34, SLC9A9, SNX10, ARHGAP27, KRT7, B4GALNT3, MGA, PBX1, CHD1L, CLGN, LOXL3, CMTM8, FAT2, PDE4D, CCL2, IGFN1, STAP2, PRAME, SYT1, LYL1, CCDC198, FGFR4, MMP17, MICAL2, SMOX, CGREF1, KIF5A, SPTLC3, POGK, TGM2, ANXA8L1, MMP2, IMPACT, FBXO41, PLB1, MYOM3, CASP8, MCOLN3, TSGA10, OCIAD2, ICAM2, SHANK2, COL16A1, DCLK1, ZFY, AFDN, TM4SF1, KIAA1549L, LMCD1, ERMP1, IRF6, B3GNT7, ITK, CGB8, KIFAP3, ARHGEF26, ARMH4, FUT4, USP53, ARL14EP, GBX2, LRIF1, CYSTM1, COL11A2, STEAP3, AEBP1, GALNT3, VSTM1, CYP26B1, MERTK, PCBD1, CDK15, RELCH, RBBP8, DOCK11, LARGE2, CD274, ATP10A, PTGIS, PLSCR4, KRTAP2-3, EFCAB13, SHISA2, CFAP418, S100A16, ARMCX2, MYADM, PLEKHG6, ITPR1, MBP, SAMD9, DENND2C, SLC35F2, TRIM36, HDX, ZNF225, SASH1, HOXB2, RAB3D, CACNG6, SPART, TWF2, KPNA3, NFIB, AQP1, PHKA1, CASP10, ELK3, TCF7, TMEM178B, ENDOD1, NAA16, PDE10A, ASB9, AMZ1, COBLL1, C3AR1, ANKS6, PCDH18, PARP12, GSAP, COL4A5, NAV3, TIE1, TNFRSF9, FGD6, AFF1, DTX3, RASA1, NKAIN4, TRPV2, ZNF853, DUSP5, TTC28, PSMB9, TMEM154, BAAT, IL11, BCL2A1, CC2D2A, BNC1, MSC, IFNE, IGSF3, RBPMS, LRRC32, LIMD2, IL12A, LRRC8B, EML2, ISYNA1, ODF2L, KIRREL1, KLF3, TRMT10A, MDK, ENPP1, STRBP, TMEM92, LANCL1, ANXA10, MCOLN2, PRKAR2B, CHRNA9, IGDCC4, COL4A2, SINHCAF, FOXA3, STK38L, UBASH3B, C4BPB, PLAUR, MXRA7, RWDD3, MT1E, CTHRC1, C3orf52, LRRFIP2, ZNF641, SATB2, DCAF12L1, BICDL1, DCBLD2, HERC6, DUSP6, TRPV4, IL15, TMT1B, CHRDL1, CRABP2, SUGT1, SLC49A3, SS18, PNPT1, PCDH9, PPP3CA, EDN2, LRRN2, MDFIC, CAMK2A, XPO4, C9orf72, FJX1, SYTL1, ABCC4, WDR43, SERPINA1, METAP1, AP1G2, KANK1, CA13, PADI2, CHIC1, GRAP2, MX1, CCDC120, HOXD3, KDM5D, STX1B, ATAD3B, SNPH, MROH6, RNASEH2B, SLC4A4, COCH, FGF5, ABTB3, SLMAP, TM6SF1, ADGRG1, CAB39L, PTPN6, ODAPH, VANGL2, ETS2, KIF12, PRSS35, GJB2, ME3, AKAP11, ZNF711, GSTO2, COL4A1, GLDC, SYT16, NPIPB3, CPNE8, B3GALT5, VWDE, IFIH1, AHNAK2, PROCR, NIPAL1, TBXAS1, HOXA9, PNMA8A, ANKRD7, CCDC68, KCNQ5, ZNF516, ITGA4, GPNMB, PPTC7, APOC1, CLMP, PRDM8, APOL1, ABCE1, MPZL2, HSD17B8, CALCRL, SH2D3A, RAD21L1, ZNF585B, PLA2G4A, C18orf54, ADAP2, SNX22, GNL3, AKAP19, CDK18, TRPS1, SCAND3, CCL20, PGM2, PLXNA2, ELOVL6, COG6, VDR, FGFBP1, CD74, ANKRD50, STC1, CES4A, BICC1, FECH, ETV1, HEYL, CLIP3, NRK, ITGB1BP2, SP110, PABPC4L, SYT11, HOXB8, GALNT7, MTHFD2L, SSR3, TPD52L1, ROBO1, CNDP2, MYLK2, SEMA7A, IL1A, TUBB2B, DMKN, GRWD1, SOBP, NMRK1, PPP1R3B, TP53I11, HOXB9, ANTXR2, RIMS1, SLC30A1, GASK1A, SYCP2, RAB39B, GAREM1, RPP25, HMSD, ZNF608, PTHLH, BEST3, SLC43A3, SLITRK5, CARNMT1, SLC9B2, ANGPTL2, TMEM62, BEGAIN, SEC11C, OXR1, PLCH1, RLN2, CRIP2, TDRP, FMO5, TRAPPC8, MGLL, NUDT15, RNF144A, CAND2, SUCLG2, RND2, MAST4, NMI, SUSD3, FES, AFAP1L1, ELOVL4, SP140, LRRN4, BAIAP2L2, BMPR1B, CFAP299, ARHGAP24, FAS, PPP1R14C, NPM2, SLC25A26, FKBP7, ETS1, S100A2, ST3GAL1, TENM4, SPTLC2, SCN9A, MID1IP1, GLI1, DAW1, DRC11, PAPLN, FGB, PDE11A, TAMALIN, PPP4R4, CCDC93, ANKRD6, GCLM, BIRC3, RAPGEF3, ITGA2, FARP1, SLC12A7, FAM13A, EXOG, SEMA3E, IFI27, EFR3A, LRIG3, RNF6, LIMS1, PIK3AP1, POLR1B, ZNF146, PTPRB, TAP2, INAVA, GPC6, FMNL2, DIPK1B, TCN2, ARHGEF35, HYDIN, MTCL3, NFATC1, MIPOL1, TTC39C, HLA-DPB1, CSRNP1, CTIF, KCNK1, ZNF697, FCGRT, MT2A, EMP3, CYP2R1, PRR5, PIK3CG, SH2D5, GOLT1A, CARD11, TNFAIP2, HOXB6, MYO5B, HECW1, EIF4E3, PLEKHG3, PLAC1, DDN, FAM135A, BAZ1A, RELB, CTSO, FAM171B, RHEX, HOXA7, CGN, GPATCH4, HDAC9, LRRC36, ANO2, NRP2, MID2, TRO, RHOV, NOCT, HSPA12A, ARHGAP28, MXRA8, TGFBR2, TLL2, RNASEL, DYRK4, ERC2, HOXA5, CYGB, CYTL1, THADA, MCF2L, NBEAL2, EPS8L1, CXCL5, SLC37A3, ICAM1, NEK4, PRTG, TSTD1, GPD1L, TMCO4, KBTBD11, ALCAM, SPNS3, POLI, EPHB2, PLPP2, RASSF2, ADAMTS6, C1QTNF1, TGFBI, SNTB1, ANKRD18A, FAM241B, ZNF235, C12orf75, TRIM46, PCDHGA9, QPCT, MLKL, FSBP, TRIM55, ATP2A3, IGSF9B, PDCD2L, HHIPL1, RPIA, ITPRIPL1, ADAM22, STEAP1B, WBP4, TNNT1, ARK2N, TRAF1, FRRS1, ZNF311, TIMD4, HSPH1, SACM1L, ADAM10, PTGS2, KLC3, RAP1GDS1, ZC3H12A, OTUD4, GRTP1, RGS17, PROSER1, LACC1, SLC38A1, SPRYD7, ZEB1, CORO2B, RASAL1, LHX1, FMO4, NAA15, TNF, CORO1A, GPRIN2, KSR1, ZDHHC23, RFX3, AMIGO2, RHBDF2, ASS1, SACS, KLF7, OAS1, SERP2, TSPAN12, KCNMA1, HIC1, MPZL3, MCC, WWC1, GSTM4, PRKCE, NEFH, TCF4, NEK3, FRK, PMAIP1, SHISA9, MELTF, ARSJ, ESF1, POLR3E, DDX21, FRYL, ADGRG6, SH3BGRL, LTBP1, STEAP2, CRACR2A, SUPT20H, TRHDE, RRS1, NPFFR2, ZNF620, MT1F, PLEKHG5, FGF1, DPYSL3, ELOVL7, CXCL8, METTL25, PIP4P2, SHROOM4, RBP7, RBMS3, DIAPH2, KIAA1671
Column: EMBR-22-e50193-s003.xlsx-Dataset_EV2-Unnamed_34
Caption: 2 and adj. P‐value < 0.05, including those associated with EMT (Gröger set, Dataset **EV2**)  Dataset EV2  Click here for additional data file

Paper: PMC8366456 (part 2 of 3)
